Paper: PMC11557650
Source: Rummagene, which extracts columns of genes from supplementary tables. Genes are given as human symbols even where the study used another organism, and not in the table's order.

Column: 11523_2024_Article_1093.nxml-Table_3-CYP_substrate
Genes (5): CYP1A2, CYP2C19, CYP2C9, CYP3A4, CYP3A5
